Gene lists read by software from the paper's tables and supplementary files (Rummagene). Names were converted to human gene symbols, whatever the organism studied; row order is not kept.

Genes (8): ACTB, CXCL2, FOS, GAPDH, HIF1A, JUN, MYC, TUT1
Column: ppat.1004708.s001.docx-0-Target
Caption: diseased state. As seen in Fig. 6 and in S1 and S2 Tables in **S1 Text**  S1–S3 Tables and supplemental experimental procedures. S1 Table. Primers used for qRT-PCR. Related to Figs. 4, 5 and 7. S2 Table. Select average mRNA half-life calculations using either actinomycin D transcriptional shut-offs (72 hpi) or metabolic labeling with 4-thio uridine (4sU) (120 hpi). Related to Figs. 4 and 5. The average of three independent experiments is reported for actinomycin D shut-offs; average of two independent experiments is reported for metabolic labeling with 4sU. The fold change in mRNA half-life in mock vs HCV infected cells is shown in the ‘Fold change’ column. S3 Table. Fold increases in select mRNA abundances in HCV infected cells compared to mock infected cells as calculated by multiple methods. Related to Figs. 5 and 6. The average fold-change in mRNA abundances from three independent untreated RNA experiments using qRT-PCR analysis and two independent experiments using RNAseq.(DOCX)  Click here for additional data file

Genes (6): CXCL2, FOS, JUN, MYC, TUT1, VEGFA
Column: ppat.1004708.s001.docx-1-Unnamed_0

Genes (6): CXCL2, FOS, HIF1A, JUN, MYC, VEGFA
Column: ppat.1004708.s001.docx-2-Unnamed_0

Paper: PMC4352041
